Gene lists read by software from the paper's tables and supplementary files (Rummagene). Names were converted to human gene symbols, whatever the organism studied; row order is not kept.

Genes (43): ADGRL2, APLP2, ARHGAP42, ATRNL1, BRMS1, CAB39, CAPN6, DCT, DOCK8, EIF3A, FBXL7, FBXW8, GAB2, GNAL, HECW1, HERC2, JAZF1, KIAA1549, LAMB4, MAGI2, MARCHF1, MICAL2, MOXD1, MRTFB, MTAP, NOS1, NOTCH2, NRCAM, PLCB1, PLXNA4, POGZ, POU2F3, RABGAP1, RTTN, SDC2, SLC24A5, SLC45A2, TNRC6B, VPS33B, WWOX, XPO4, ZMYM6, ZNF76
Column: 12905_2015_171_MOESM1_ESM.docx-0-geneb

Paper: PMC4341228
